Paper: PMC4180544
Source: Rummagene, which extracts columns of genes from supplementary tables. Genes are given as human symbols even where the study used another organism, and not in the table's order.

Column: 13059_2014_460_MOESM1_ESM.docx-0-Gene
Genes (65): ACBD3 AGPAT4 ARF4 ARL1 ARL5B ATG5 C9orf43 CACNA2D2 CCDC50 CCDC90B CEP83 CHP1 CLK4 COG6 CYP51A1 DSTN ENTPD4 ERGIC2 ERLEC1 FAM91A1 FBXW7 FNDC3A FOSB GALK2 GOLPH3 GPBP1 IER3IP1 ITCH KANSL1 MED23 MFSD1 MGAT2 MIER3 MTMR6 NEDD9 NGLY1 NOL8 PDIK1L PDPK1 PPM1B PRDM1 PRDX5 RAB40B RAP1B RGL1 RNF170 RSRP1 SACM1L SAR1B SAT2 SEC24A SLC24A1 SLC25A20 SLC35A5 TENT2 TMED10 TMED5 TMED7 TRAPPC11 TTC33 UFL1 VPS54 ZFR ZNF197 ZNF398

Column: 13059_2014_460_MOESM1_ESM.docx-0-Gene_1
Genes (31): ASF1B CNOT12 DDX41 ESPNL F12 GAGE4 GDPD5 HSBP1 ICOS IFIT3 IRF8 ITPKB KCNJ14 KLHL35 MACROH2A1 MBP MTA3 NFYC NOB1 PARP14 PIP4K2A PRELID3A RIMBP2 RNF44 SLC68A1 SPOCK2 SYNGR1 TNFSF14 TRAP1 ZIK1 ZKSCAN2

Column: 13059_2014_460_MOESM1_ESM.docx-2-Gene
Genes (35): ACBD3 ARL5B CLK4 COG6 DSTN ENTPD4 ERGIC2 ESPNL F12 FAM91A1 GALK2 GDPD5 IFIT3 IRF8 KANSL1 KLHL35 MBP MTMR6 NEDD9 NGLY1 NOL8 PIP4K2A PRDX5 PRELID3A RAB40B RIMBP2 SAR1B SAT2 SLC35A5 SYNGR1 TENT2 TMED5 TNFSF14 ZNF197 ZNF398
